Paper: PMC10990288
Gene lists read by software from the paper's tables and supplementary files (Rummagene). Names were converted to human gene symbols, whatever the organism studied; row order is not kept.

Column: sciadv.adj4009_sm.pdf-1-Antibody
Genes (11): MKRN1, CDKN1A, FADD, UBR5, SF3A1, SF3B2, SF3B3, SF3A2, SF3A3, SF3B1, SQSTM1

Column: sciadv.adj4009_sm.pdf-8-ACIN1
Genes (16): CTNNBL1, DDX46, CDC5L, CRNKL1, CHERP, BUD31, ALYREF, CCDC12, BCAS2, DDX5, CDC40, CWC15, AQR, DDX23, DDX42, DDX39B

Column: sciadv.adj4009_sm.pdf-8-DHX15
Genes (16): HSPA1B, HNRNPC, EFTUD2, EIF4A3, DHX8, HNRNPA1, HNRNPM, HNRNPA3, HNRNPK, FUS, HNRNPCL1, DHX38, HNRNPU, HNRNPA1L2, HSPA1A, DHX16

Column: sciadv.adj4009_sm.pdf-8-HSPA1L
Genes (16): NCBP2, HSPA8, ISY1, LSM4, HSPA6, MAGOHB, LSM8, LSM5, MAGOH, NCBP1, LSM6, ISY1-RAB43, LSM7, LSM2, LSM3, HSPA2

Column: sciadv.adj4009_sm.pdf-8-NCBP2L
Genes (16): PPIH, PRPF4, PRPF19, PRPF38A, PLRG1, PRPF38B, PHF5A, PRPF31, PRPF3, PPIE, PQBP1, PPIL1, PRPF40B, PRPF40A, PRPF18, PCBP1

Column: sciadv.adj4009_sm.pdf-8-PRPF6
Genes (16): RBM8A, SF3B1, RBM17, RBM22, RBMXL1, PRPF8, RBMXL3, SART1, SF3A1, SF3A2, SF3A3, PUF60, RP9, RBM25, RBMXL2, RBMX

Column: sciadv.adj4009_sm.pdf-8-SF3B2
Genes (16): SNRPA, SNRPD1, SNRPC, SNRNP200, SNRNP70, SF3B3, SNRPB, SNRNP40, SMNDC1, SNRPA1, SLU7, SF3B6, SF3B5, SF3B4, SNRPB2, SNRNP27

Column: sciadv.adj4009_sm.pdf-8-SNRPD2
Genes (16): SRSF3, SNRPD3, SNW1, SRSF5, SRSF10, SRSF8, SNRPE, SRSF9, SRSF4, SNRPF, SRSF7, SNRPG, SNU13, SRSF1, SRSF2, SRSF6

Column: sciadv.adj4009_sm.pdf-8-SYF2
Genes (16): USP39, ZMAT2, U2SURP, THOC1, XAB2, TCERG1, TRA2A, THOC2, THOC3, TRA2B, WBP11, U2AF1, U2AF2, TXNL4A, U2AF1L4, LOC102724594
